Source: Rummagene, which extracts columns of genes from supplementary tables. Genes are given as human symbols even where the study used another organism, and not in the table's order.

Genes (354): TNFRSF17, RAP1A, F11, GIPR, STAT2, CACYBP, BAG4, CFD, IL36A, TPD52L2, RBPMS, GIT1, ADGRD1, PNLIP, LATS1, PI16, EIF4E, TPSG1, BCL2L15, KDM3A, CST1, RNASE1, QSOX1, PDZK1, NME1, DGKA, CLEC12A, APOC1, GSN, B2M, SERPINA4, APOA2, GLRX5, SAA4, ACYP1, ADAMTS4, APOB, TERF1, DDX4, ABO, SNCA, HEG1, ITIH4, GCHFR, HMCN2, ADD1, TF, ITGA2, CFHR2, PGR, MBL2, TYRP1, TP53I3, CSNK1D, RABEP1, ATRN, ACP1, CR1, NAGPA, PCBD1, LYVE1, SLITRK1, TTR, RNASE6, MARS1, GP5, RNF168, DAAM1, BABAM1, CSF2RB, SERPINF2, ST8SIA1, C1QL2, CFHR5, EVI5, PTPN9, AFM, ACRV1, PGA4, AHSG, S100A13, RICTOR, RNF31, FGL1, INSR, NDUFA5, APOL1, LCAT, SERPINI1, SPRED2, MXRA8, PF4, MRC1, C1R, F12, CASP9, FGFR4, PENK, NHERF1, PTGES2, MRPS16, PPBP, IL12RB2, CCNE1, CELSR2, CD3G, UNC5D, YWHAQ, POF1B, C5, REPS1, CEMIP2, MKI67, NEDD4L, HRG, XIAP, GAPDH, GLI2, COL5A1, WASL, SPART, NXPH3, AKAP12, EP300, PPM1B, PALLD, CRISP3, HDAC8, FGF6, TSC1, GSR, PPL, IL36G, DTD1, GAD2, HS6ST2, IGFL4, F2, PEPD, NPHS2, GPI, F13B, UROD, NUMB, SDK2, TGFBR1, DBN1, JAM3, TCN1, C1S, NEXN, SHH, AMOT, KLRF1, FGF20, EDNRB, TRAF3, LRG1, SERPINA5, CD226, PSMG4, DDX39A, DDI2, BLNK, PRR4, GNPDA2, SNX15, CLEC3B, SCGB3A1, C3, BMPER, APOF, SELL, AFAP1, CD7, TBCA, DENR, ANXA1, INHBB, NAGA, MOCS2, UBE2Z, LZTFL1, PSTPIP2, NECTIN1, C8B, PRSS22, MYOM3, CPOX, SFRP4, PON1, SIRT1, ORM1, THSD1, AKR7L, SUMF1, SSBP1, CFHR4, MCEMP1, ADIPOQ, CFH, PZP, LMOD1, SCRIB, SERPINC1, RIDA, CPB2, CA8, ZBP1, CPA4, BCHE, BMP10, FN1, LRIG3, TLR1, FOXJ3, ZNF174, NPHS1, NRGN, IL20RB, PLCB1, RELB, YY1, CD300A, PER3, BTD, CFI, APOE, CEBPA, GMPR2, ASGR2, GHR, AGT, RALB, DBH, CSF3R, SMPD3, SEMA6C, FGF16, FGF12, LPA, C1orf56, FGA, TP53BP1, VTI1A, DIPK2B, MFAP4, APPL2, SERPINA3, F10, C1QTNF5, FGF3, VNN1, CAT, DCTD, PTP4A3, IL21R, ACE, GC, SERPING1, HGFAC, IL31RA, PHYKPL, CRELD1, PDIA3, TSPYL1, CTSE, PRKG1, NHLRC3, SEMA3G, UBXN1, ADH1B, SUSD5, PIKFYVE, FOLH1, TREML1, ERP29, CD72, SYAP1, ADAMTS1, ADAM12, MDH1, MTDH, VAMP8, PTRHD1, FCN1, C6orf58, KLK7, MST1, APCS, DAND5, TGOLN2, SELENOP, NEDD9, BNIP3L, PINLYP, SPINK2, ESR1, FUOM, RLN2, ANKMY2, GIMAP7, ERMAP, ARHGAP45, PGLYRP2, CTBS, SERPINA6, EPHA4, GLA, TXN, CFP, CLU, C1RL, C9, CSF1R, ITIH1, TIPE2, STX5, ALPI, ST13, RPA2, TOP2B, DAPK2, SOD3, SERPINA7, CSH1, POLR2A, HIF1A, ACHE, STX7, TLR4, A1BG, PAXX, PROS1, C1QTNF9, PLG, CHAD, DNAJB6, ITGAL, NFAT5, PRR5, CD5L, LGALS3BP, IL31, SERPIND1, ECM1, APOA4, DNAJB2, VASP, APOD, RNASE4, VEGFB, IDO1, PDE5A
Column: iovs-66-2-55_s001.xlsx-Supplementary_Table_5-Supplementary_Table_5_Squared_Pearson_r2_correlation_coefficient_between_rs7535263_and_plasma_proteins

Paper: PMC11855139
